Gene lists read by software from the paper's tables and supplementary files (Rummagene). Names were converted to human gene symbols, whatever the organism studied; row order is not kept.

Genes (11): F3, MAMLD1, F9, F10, F2, F12, F7, F8, ATP5PF, F5, F11
Column: main.nxml--F
Caption: **Table 12**  The Wilcoxon rank sum test for classical benchmark test functionsF1F2F3F4F5F6F7F8F9F10F11F12F13F14F15F16F17F18

Paper: PMC10200850
